Gene lists read by software from the paper's tables and supplementary files (Rummagene). Names were converted to human gene symbols, whatever the organism studied; row order is not kept.

Genes (5): APBB1, FHL1, NSA2, TERF2IP, THUMPD1
Column: supp_gr.223727.117_Supplemental_Tables_S1-S6.xlsx-Supp_Table_4-Unnamed_2; supp_gr.223727.117_Supplemental_Tables_S1-S6.xlsx-Supp_Table_4-Unnamed_3
Caption: Supplemental Material

Paper: PMC5741051
